Paper: PMC9928657
Source: Rummagene, which extracts columns of genes from supplementary tables. Genes are given as human symbols even where the study used another organism, and not in the table's order.

Column: JHA2-4-115-s007.xlsx-Blad1-Unnamed_5
Caption: relapse T‐ALL that were distinct from samples from the diagnosis time point (Supplementary Table **S4**)  Supporting Information  Click here for additional data file
Genes (1412): AARS2, ABCA4, ABCA9, ABCC11, ABCC3, ABCC8, ABCD4, ABCF1, ABHD1, ABHD17C, ABHD5, ABITRAM, ACCS, ACSL3, ACTG2, ACTN1, ACTN2, ADAM19, ADAMTS3, ADAMTS4, ADAR, ADARB2, ADCY2, ADCY3, ADGRG7, ADIPOR2, ADPRH, ADRA1A, AEBP2, AGPAT3, AGXT2, AHRR, AK5, AK9, AKAP7, AKT1S1, AKT2, ALCAM, ALDH1B1, ALKBH4, ALOX12, ALOX5, AMER1, AMOTL2, ANAPC2, ANK3, ANKH, ANKLE2, ANKRD28, ANKRD29, ANKRD34A, ANKRD36B, ANKRD50, ANKS1B, ANO10, ANXA3, AOX1, AP3D1, AP4B1, AP5S1, APC2, APP, AQP6, ARC, ARFGAP2, ARHGAP1, ARHGAP12, ARHGAP22, ARHGAP23, ARHGAP24, ARHGAP27, ARHGAP31, ARHGAP35, ARHGAP40, ARHGAP42, ARHGAP6, ARHGEF10, ARHGEF2, ARHGEF26, ARID1B, ARID3A, ARK2N, ARL1, ARMC9, ARRDC3, ARRDC4, ARSI, ASB1, ASB12, ASB13, ASTE1, ATCAY, ATF3, ATF5, ATG13, ATMIN, ATOSA, ATP2A3, ATP6V1D, ATP9B, AUTS2, AVEN, AVL9, AXIN2, AZI2, B2M, B3GALT6, B3GNT3, B4GALT7, BACE2, BANP, BBS9, BCAR3, BCAT1, BCL2, BCL2L13, BEND3, BICC1, BICDL2, BLTP2, BMF, BMP6, BNC2, BNIPL, BOC, BOD1, BPI, BRD3OS, BRD7, BRD8, BRD9, BRF1, BTBD3, BTNL2, BTNL9, C12orf75, C14orf180, C16orf96, C19orf12, C19orf67, C19orf85, C1S, C1orf141, C1orf159, C1orf167, C1orf226, C1orf53, C1orf56, C21orf91, C22orf39, C2orf68, C2orf69, C3, C4A, C4B, C4orf17, C4orf46, C5orf47, C9orf50, CAAP1, CACNA1A, CACNB4, CALB1, CALY, CAMK2B, CAMK2D, CAMKK2, CAMSAP1, CAMSAP2, CAPN11, CAPN15, CAPN2, CAPN8, CAPRIN1, CASD1, CASKIN1, CASP10, CBARP, CBY3, CC2D2B, CCDC102A, CCDC102B, CCDC144A, CCDC157, CCDC17, CCDC68, CCDC77, CCDC80, CCDC91, CCDC92, CCL3L1, CCR4, CCR7, CD101, CDC23, CDC42BPA, CDH2, CDH3, CDH6, CDHR3, CECR2, CENPO, CEP89, CERK, CES2, CFAP299, CFAP410, CFAP45, CFAP91, CFI, CFTR, CHAMP1, CHD2, CHD3, CHD4, CHD5, CHD7, CHIT1, CHRDL1, CHRNA4, CHRNA9, CHST10, CIAO1, CISH, CKAP4, CLCN2, CLCN6, CLDN14, CLEC16A, CLGN, CLMB, CLMP, CLOCK, CLUH, CLVS1, CMTM4, CMTM5, CNNM3, CNOT8, CNOT9, CNTLN, CNTN4, CNTNAP3, COBL, COG2, COG8, COL12A1, COLEC12, COLGALT1, COLGALT2, COMMD5, COPA, COPG1, COQ10A, CORIN, CORO2A, COX10, CP, CPLANE2, CPM, CPSF7, CPTP, CR1L, CRYAB, CSF1R, CSMD1, CSNK1G2, CSRNP3, CSTPP1, CTLA4, CTRB1, CTRL, CTTNBP2, CXCR3, CXXC1, CXorf58, CYP1B1, CYP26C1, CYP3A5, D2HGDH, DACH1, DAGLB, DARS1, DBH, DBN1, DCAF10, DCBLD2, DCN, DCX, DDIT3, DDR2, DDX41, DDX43, DDX51, DEAF1, DEFB108B, DENND2B, DENND5B, DENND6A, DESI2, DET1, DEUP1, DGCR6, DGCR8, DGKQ, DGKZ, DHDH, DHX33, DHX38, DHX57, DHX8, DIDO1, DIP2B, DKC1, DKK3, DLG1, DLG2, DLL1, DMAP1, DMGDH, DNAAF5, DNAH11, DNAH14, DNAH8, DNAI3, DNAJB13, DNAJB4, DNAJC5, DNMT3A, DOCK4, DOCK8, DOK7, DPF2, DPRX, DPYSL3, DRD3, DROSHA, DSE, DTHD1, DTX2, DUOX2, DUS1L, DUSP15, DUSP3, DYM, ECE1, ECEL1, ECM1, ECRG4, EDC3, EDNRB, EFCAB13, EFCAB14, EFHB, EFHD1, EFNB2, EHMT1, EI24, EIF3C, EIF4E2, EIF4G1, ELAC2, ELAVL4, ELF3, ELK3, EMC1, ENAM, ENO1, ENTPD6, EPB41L2, EPB41L3, EPM2A, ERAP1, ERBIN, ERCC3, ERLEC1, ESPN, ETV4, EVA1A, EXOC3, EXOC3L2, EXOC4, EXTL1, EXTL3, F8A1, FAABTP, FAAH, FAAP24, FAF2, FAHD1, FAM117A, FAM13A, FAM151B, FAM153A, FAM156A, FAM193B, FAM20B, FAM216B, FAM219A, FAM220A, FAM53C, FANCD2OS, FANCG, FARP1, FAT3, FBRSL1, FBXO2, FBXO21, FBXO24, FBXO25, FBXO38, FEM1A, FGF13, FGFR2, FHIP1A, FHIP1B, FIZ1, FKRP, FLCN, FLRT2, FLT1, FMO5, FNBP1, FNIP1, FOSB, FOSL1, FOXD1, FOXK2, FOXN3, FOXO3B, FOXP2, FOXP4, FRAS1, FRMD4A, FRMD6, FRMPD1, FRMPD2, FRS3, FUBP3, FUT6, FYN, G3BP1, GAB1, GABBR1, GABRA2, GABRB2, GAK, GALNT11, GALNT2, GARIN4, GASK1B, GBA2, GBE1, GCLM, GCN1, GCNT3, GDPD2, GDPGP1, GFI1B, GFOD2, GGA2, GGA3, GGTLC3, GJA10, GLI2, GLI3, GLIS3, GLP1R, GLYR1, GMCL1, GNAO1, GNB3, GNE, GNG11, GNPNAT1, GOLGA5, GOLGA6L7, GOLGA8M, GOLIM4, GOLM2, GP9, GPATCH3, GPBP1L1, GPHA2, GPHN, GPNMB, GPR137B, GPR137C, GPR146, GPR160, GPR161, GPR176, GPR61, GPRIN2, GRAMD1A, GRAMD4, GREB1L, GREM1, GRIK4, GRIN1, GRIN2C, GRIP1, GRK2, GRK5, GRK6, GRM8, GSK3B, GTF2H2, GTF2I, GTF2IRD2, GTF2IRD2B, GTF3C1, GTF3C2, GVQW3, GYPE, HAAO, HACL1, HAMP, HAP1, HAPLN2, HDAC9, HEATR3, HEATR9, HEBP1, HEG1, HEPACAM, HERC5, HEXIM1, HIC1, HIF1AN, HIGD1B, HIP1R, HIPK2, HIRA, HLF, HNF1A, HOMER1, HOOK1, HPCA, HPN, HPS5, HS3ST3A1, HS6ST2, HSDL1, HSFX2, HSPA1A, HSPA1B, HSPB2, HSPH1, HTRA3, HTT, HYAL1, HYLS1, HYPK, ICA1, ICA1L, IFI44L, IFNAR2, IGF2R, IGFALS, IGHMBP2, IGSF22, IKBKG, IL17RD, IL23R, IL31RA, IL33R, INHBC, INHBE, INIP, INMT, INPP5A, INPP5B, INTS10, INTS14, INTS6, INTS9, IQANK1, IRAG1, IRF9, ISG20L2, ISLR2, ISM2, ITGA7, ITGB3, ITGB5, JADE3, JAG1, JAG2, JAK1, JAZF1, JMJD1C, JPH4, JRK, JRKL, KANK4, KANSL3, KASH5, KBTBD11, KBTBD3, KBTBD8, KCNA5, KCNAB1, KCNAB3, KCNC1, KCNH1, KCNK1, KCNK13, KCNK16, KCNK17, KCNMA1, KCNMB3, KDM3A, KDM3B, KDM4A, KDM8, KHSRP, KIAA0319L, KIAA2013, KIF13B, KIF6, KIR2DL3, KIR2DL4, KLC4, KLF5, KLF7, KLHL12, KLHL21, KLHL36, KLHL4, KLHL7, KLRD1, KMT2C, KMT2E, KRT17, KRTAP7-1, L1CAM, L2HGDH, LAMA2, LAMA5, LAMB2, LANCL2, LARP1, LARS2, LCA5L, LEKR1, LHFPL5, LHX8, LIG3, LIMCH1, LIMK2, LIMS4, LIN52, LIN54, LIPF, LMBR1, LMNA, LMOD1, LNPEP, LNX1, LOC102723475, LOC102724023, LOC102724652, LPCAT1, LPL, LRIG1, LRP1B, LRP5, LRRC14, LRRC61, LRRC73, LVRN, LYNX1-SLURP2, LYPLA2, LYRM9, LYSMD1, LYST, LZTS2, MACC1, MACIR, MADCAM1, MAEA, MAGEF1, MAJIN, MAN1C1, MAP3K21, MAPK10, MAPK15, MAPKAPK3, MAPKAPK5, MARCO, MARVELD3, MASP1, MASP2, MAU2, MBD1, MBD3, MBD4, MBTPS1, MCM3AP, MCOLN1, MDFI, MDGA2, MDM2, ME3, MED12, MED24, MEGF10, METTL21A, METTL2A, METTL2B, MFRP, MGAT2, MGAT4D, MICALL1, MIP, MKX, MLEC, MLLT1, MMP27, MOB3A, MOSMO, MOSPD2, MPP7, MPZL1, MRAP, MSL1, MSL3, MSMB, MSTO1, MTHFD1L, MTHFR, MTMR1, MTMR2, MTMR4, MUC4, MXD1, MXRA8, MYADM, MYCBPAP, MYH11, MYO15B, MYO18A, MYO1B, MYO1H, MYT1L, NAA60, NAALADL1, NAALADL2, NABP1, NADK, NAP1L4, NARF, NAT10, NBEA, NBN, NBPF15, NBPF9, NCBP2, NCBP2L, NCBP3, NCK2, NCOA5, NCR2, NDEL1, NDRG2, NDRG4, NDST2, NDUFAF6, NDUFAF8, NDUFB2, NECTIN3, NELL2, NETO1, NEU3, NFASC, NFATC2IP, NFIA, NFIL3, NFX1, NHEJ1, NHERF1, NHSL1, NIF3L1, NLK, NLRC3, NME6, NMT1, NOL6, NOM1, NOMO3, NOS1AP, NOTCH2, NOTCH4, NOXO1, NPB, NPC1, NPEPL1, NPIPA1, NPIPA5, NPIPA8, NPR2, NPTN, NR1I2, NR1I3, NR3C2, NR4A1, NR5A2, NRDE2, NREP, NRG1, NRP1, NSD2, NSF, NSG2, NSRP1, NSUN3, NSUN6, NTM, NUDCD3, NUDT12, NUP133, NUP214, NUP98, ODAD2, OFD1, OLFM1, OPA3, OR14K1, OR2A5, OR2H2, OR2T33, OR51B5, OR56B1, OR5B21, OR6F1, OSBPL2, OSBPL6, OSMR, OXSM, P2RY8, P3H1, P4HA2, PABIR3, PACRG, PAK3, PALLD, PALS1, PANK1, PAQR8, PATJ, PATZ1, PBRM1, PBX1, PCCB, PCDHA5, PCDHA7, PCDHA9, PCIF1, PCMTD2, PCNT, PCNX1, PCNX3, PCOLCE2, PCSK6, PCSK7, PCTP, PDE4DIP, PDE8A, PDE8B, PDF, PDIA5, PDK3, PDPK1, PELP1, PERP, PF4, PFN2, PGBD4, PGBD5, PGM5, PGR, PHACTR3, PHC1, PHKA1, PHKA2, PHLDB2, PHRF1, PI4KA, PIAS4, PIGF, PIGQ, PIGR, PIGV, PILRA, PIP4K2B, PIP4K2C, PIP5K1C, PIP5KL1, PKP1, PLA2G4C, PLCB1, PLCD3, PLCH1, PLCL1, PLEC, PLEKHA4, PLEKHA5, PLEKHA7, PLG, PLK3, PMFBP1, PMM2, PNKP, PNOC, PODNL1, POGK, POGLUT2, POLR1A, POLR3A, POLR3H, POU2AF1, POU2AF3, PPARGC1B, PPBP, PPFIBP2, PPIL1, PPIL2, PPM1H, PPME1, PPP1R16A, PPP2R2A, PPP2R5C, PPP4R3B, PRDM12, PRDM15, PRELID3A, PRKAR1A, PRKG2, PRL, PROC, PRODH2, PRR22, PRR3, PSIP1, PSKH1, PSMG4, PSORS1C1, PTBP1, PTEN, PTPN11, PTPN14, PTPN3, PTPN9, PTPRD, PTPRO, PUS1, PWWP3A, PXT1, PYCR1, QRICH1, QSOX2, RAB28, RAB35, RAB3D, RAB3GAP1, RAB3IP, RAB40C, RAB43, RAD54L2, RAD9A, RALBP1, RAP1GAP, RARG, RASA4, RASD1, RASGRF2, RASSF8, RAVER1, RBM6, RBPMS, RBSN, RCAN3, RCC1L, RCN1, RCSD1, RCVRN, RD3, REG4, RFFL, RFLNA, RGL1, RGL2, RGMA, RGN, RGP1, RGPD6, RGS12, RGS9, RHNO1, RHOU, RIC1, RICTOR, RIIAD1, RIN1, RIOX2, RIPOR1, RIPPLY1, RMDN2, RMND1, RMND5B, RNF150, RNF175, RNF185, RNF20, RNF207, RNF214, RNF217, RNF34, RNF44, RNLS, RPAP1, RRBP1, RRP1B, RSPH14, RUBCN, SACK1D, SAFB2, SAMD14, SAP30L, SASH1, SAT1, SAXO2, SBNO2, SCAF1, SCAF11, SCAMP4, SCAP, SCP2, SCRIB, SDAD1, SDR42E2, SEC31A, SEH1L, SEMA3C, SEMA4D, SEMA6D, SERF1A, SERF1B, SERINC4, SESN1, SETD3, SETD7, SFI1, SFRP2, SFRP5, SFSWAP, SFT2D3, SGK1, SGSM3, SH2B1, SH2D6, SH3BGRL2, SH3RF2, SH3TC1, SH3TC2, SHBG, SHC2, SHC4, SHQ1, SHROOM1, SIAE, SIAH1, SIGLEC1, SIGLEC15, SIL1, SIRAL2, SIX5, SKP1, SLC12A5, SLC13A5, SLC16A6, SLC1A4, SLC20A2, SLC22A11, SLC22A15, SLC24A1, SLC25A13, SLC25A15, SLC25A41, SLC25A51, SLC26A9, SLC27A6, SLC2A14, SLC2A9, SLC30A10, SLC30A2, SLC35B4, SLC35H1, SLC38A8, SLC39A10, SLC39A13, SLC39A14, SLC39A3, SLC39A4, SLC44A4, SLC46A2, SLC48A1, SLC7A8, SLC8B1, SLC9A1, SLC9A3, SLURP2, SMAD3, SMARCA2, SMARCAL1, SMARCD1, SMCO4, SMG6, SMIM14, SMIM24, SMIM38, SMIM45, SMLR1, SNCAIP, SNRNP200, SNTB2, SNX30, SNX32, SOCS1, SORBS3, SOSTDC1, SOWAHC, SOX9, SPAG8, SPATA17, SPATA45, SPIN3, SPIRE1, SPIRE2, SPPL3, SPRYD7, SPSB1, SREBF2, SRGAP2C, SRPK1, SRPK2, SRRD, SRSF2, SSC5D, SSUH2, ST3GAL6, ST6GALNAC2, ST6GALNAC6, ST7L, STARD5, STAT1, STIM2, STK24, STK36, STK39, STKLD1, STRIP1, STS, STX18, SUDS3, SUGCT, SUPT16H, SUPT7L, SURF6, SUSD4, SV2B, SYN3, SYNGR3, SYNPO2, SYNRG, SYP, SYPL2, SYT11, TADA2B, TAF15, TAF4, TAF5L, TAF6L, TAFA2, TANC1, TATDN2, TBC1D14, TBC1D17, TBC1D20, TBC1D2B, TBC1D3, TBC1D3D, TCEA2, TCHP, TCP11X1, TCP11X2, TCTN2, TDO2, TDRD10, TEF, TET3, TEX14, TEX46, TFAP4, TG, TGFBR3, TGM7, THUMPD1, TIGIT, TIMP2, TLN2, TLR2, TM9SF1, TMC4, TMC6, TMC8, TMEM117, TMEM121, TMEM129, TMEM18, TMEM185A, TMEM191C, TMEM201, TMEM216, TMEM229B, TMEM233, TMEM248, TMEM25, TMEM250, TMEM253, TMEM265, TMEM266, TMEM275, TMEM45B, TMEM89, TMPRSS11F, TMPRSS2, TNFRSF8, TNNI3K, TNPO2, TNPO3, TNRC6C, TNS1, TNS2, TOP3A, TOP3B, TP53INP1, TPCN2, TPD52L1, TPO, TPPP2, TRAM2, TRAPPC3L, TRAPPC8, TREX2, TRIB3, TRIM31, TRIM50, TRIM65, TRIM75, TRIM9, TRIO, TRMT10A, TRMT44, TRMT61A, TRMU, TRRAP, TSBP1, TSC22D3, TSPAN1, TSPAN11, TTC17, TTC21A, TTC23, TTC28, TTLL5, TTYH2, TTYH3, TUBB4A, TUSC1, TVP23A, TWNK, TXLNA, TXNDC5, UBAP2, UBE2H, UBE2J2, UBE2Z, UBE3C, UBIAD1, UBP1, UBTD2, UBTF, UCK1, UCP3, UGDH, ULK1, UNC119B, UNC93B1, UNK, UPK3A, USP1, USP11, USP15, UVSSA, VARS2, VASH1, VASH2, VEPH1, VHL, VIL1, VIPR1, VKORC1L1, VPS11, VPS29, VPS33A, VPS37C, VPS39, VTI1B, VWA3A, VWA5A, VWA5B2, WBP1L, WDR12, WDR33, WDR53, WDR6, WDR7, WIPF2, WLS, WNK3, WNT10B, WRAP73, WSB1, WSCD1, XIAP, XKR5, XKR8, XKR9, XPNPEP2, XPO5, XPO6, XYLT2, YEATS2, ZBED1, ZBED4, ZBTB1, ZBTB2, ZBTB21, ZBTB25, ZBTB35, ZBTB9, ZC2HC1B, ZFAT, ZFHX3, ZFP64, ZFP82, ZFPM1, ZFYVE26, ZFYVE9, ZHX3, ZMYM6, ZMYND19, ZNF141, ZNF16, ZNF230, ZNF263, ZNF264, ZNF282, ZNF286A, ZNF3, ZNF384, ZNF439, ZNF45, ZNF491, ZNF502, ZNF512B, ZNF517, ZNF525, ZNF530, ZNF540, ZNF546, ZNF549, ZNF551, ZNF570, ZNF573, ZNF575, ZNF584, ZNF598, ZNF664, ZNF705A, ZNF709, ZNF71, ZNF714, ZNF740, ZNF77, ZNF772, ZNF778, ZNF787, ZNF799, ZNF813, ZNF835, ZNF853, ZNG1E, ZSCAN2, ZSCAN30, ZSCAN31, ZSWIM8, ZSWIM9, ZYG11B, ZZEF1

Column: JHA2-4-115-s007.xlsx-Blad1-Unnamed_6
Caption: relapse T‐ALL that were distinct from samples from the diagnosis time point (Supplementary Table **S4**)  Supporting Information  Click here for additional data file
Genes (1427): AARS2, ABCA4, ABCA9, ABCC11, ABCC3, ABCC8, ABCD4, ABCF1, ABHD1, ABHD17C, ABHD5, ABITRAM, ACCS, ACSL3, ACTG2, ACTN1, ACTN2, ADAM19, ADAMTS3, ADAMTS4, ADAR, ADARB2, ADCY2, ADCY3, ADGRG7, ADIPOR2, ADPRH, ADRA1A, AEBP2, AGPAT3, AGXT2, AK5, AK9, AKAP7, AKT1S1, AKT2, ALCAM, ALDH1B1, ALKBH4, ALOX12, ALOX5, AMER1, AMOTL2, ANAPC2, ANK3, ANKH, ANKLE2, ANKRD28, ANKRD29, ANKRD34A, ANKRD36B, ANKRD50, ANKS1B, ANO10, ANXA3, AOX1, AP3D1, AP4B1, AP5S1, APC2, APP, AQP6, ARC, ARFGAP2, ARHGAP1, ARHGAP12, ARHGAP22, ARHGAP23, ARHGAP24, ARHGAP27, ARHGAP31, ARHGAP35, ARHGAP40, ARHGAP42, ARHGAP6, ARHGEF10, ARHGEF2, ARHGEF26, ARID1B, ARID3A, ARK2N, ARL1, ARMC9, ARRDC3, ARRDC4, ARSI, ASB1, ASB12, ASB13, ASTE1, ATCAY, ATF3, ATF5, ATG13, ATMIN, ATOSA, ATP2A3, ATP6V1D, ATP9B, AUTS2, AVEN, AVL9, AXIN2, AZI2, B2M, B3GALT6, B3GNT3, B4GALT7, BACE2, BANP, BBS9, BCAR3, BCAT1, BCL2, BCL2L13, BEND3, BICC1, BICDL2, BLTP2, BMF, BMP6, BNC2, BNIPL, BOC, BOD1, BPI, BRD3OS, BRD7, BRD8, BRD9, BRF1, BTBD3, BTNL2, BTNL9, C12orf75, C14orf180, C16orf96, C19orf12, C19orf67, C19orf85, C1S, C1orf141, C1orf159, C1orf167, C1orf226, C1orf53, C1orf56, C21orf91, C22orf39, C2orf68, C2orf69, C3, C4A, C4B, C4orf17, C4orf46, C5orf47, C9orf50, CAAP1, CACNA1A, CACNB4, CALB1, CALY, CAMK2B, CAMK2D, CAMKK2, CAMSAP1, CAMSAP2, CAPN11, CAPN15, CAPN2, CAPN8, CAPRIN1, CASD1, CASKIN1, CASP10, CBARP, CBY3, CC2D2B, CCDC102A, CCDC102B, CCDC144A, CCDC157, CCDC17, CCDC68, CCDC77, CCDC80, CCDC91, CCDC92, CCL3L3, CCR4, CCR7, CD101, CDC23, CDC42BPA, CDH2, CDH3, CDH6, CDHR3, CECR2, CENPO, CEP89, CERK, CES2, CFAP299, CFAP410, CFAP45, CFAP91, CFI, CFTR, CHAMP1, CHD2, CHD3, CHD4, CHD5, CHD7, CHD9NB, CHIT1, CHRDL1, CHRNA4, CHRNA9, CHST10, CIAO1, CISH, CKAP4, CLCN2, CLCN6, CLDN14, CLEC16A, CLGN, CLMB, CLMP, CLOCK, CLUH, CLVS1, CMTM4, CMTM5, CNNM3, CNOT8, CNOT9, CNTLN, CNTN4, CNTNAP3, COBL, COG2, COG8, COL12A1, COLEC12, COLGALT1, COLGALT2, COMMD5, COPA, COPG1, COQ10A, CORIN, CORO2A, COX10, CP, CPLANE2, CPM, CPSF7, CPTP, CR1L, CRYAB, CSF1R, CSMD1, CSNK1G2, CSRNP3, CSTPP1, CTLA4, CTRB1, CTRL, CTTNBP2, CXCR3, CXXC1, CXorf58, CYP1B1, CYP26C1, CYP3A5, D2HGDH, DACH1, DAGLB, DARS1, DBH, DBN1, DCAF10, DCBLD2, DCN, DCX, DDIT3, DDR2, DDX41, DDX43, DDX51, DEAF1, DEFB108B, DENND2B, DENND5B, DENND6A, DESI2, DET1, DEUP1, DGCR6, DGCR8, DGKQ, DGKZ, DHDH, DHX33, DHX38, DHX57, DHX8, DIDO1, DIP2B, DKC1, DKK3, DLG1, DLG2, DLL1, DMAP1, DMGDH, DNAAF5, DNAH11, DNAH14, DNAH8, DNAI3, DNAJB13, DNAJB4, DNAJC5, DNMT3A, DOCK4, DOCK8, DOK7, DPF2, DPRX, DPYSL3, DRD3, DROSHA, DSE, DTHD1, DTX2, DUOX2, DUS1L, DUSP15, DUSP3, DYM, ECE1, ECEL1, ECM1, ECRG4, EDC3, EDNRB, EFCAB13, EFCAB14, EFHB, EFHD1, EFNB2, EHMT1, EI24, EIF3C, EIF4E2, EIF4G1, ELAC2, ELAVL4, ELF3, ELK3, EMC1, ENAM, ENO1, ENTPD6, EPB41L2, EPB41L3, EPM2A, ERAP1, ERBIN, ERCC3, ERLEC1, ESPN, ETV4, EVA1A, EXOC3, EXOC3L2, EXOC4, EXTL1, EXTL3, FAABTP, FAAH, FAAP24, FAF2, FAHD1, FAM117A, FAM13A, FAM151B, FAM153A, FAM156A, FAM193B, FAM20B, FAM216B, FAM219A, FAM220A, FAM53C, FANCD2OS, FANCG, FARP1, FAT3, FBRSL1, FBXO2, FBXO21, FBXO24, FBXO25, FBXO38, FEM1A, FGF13, FGFR2, FHIP1A, FHIP1B, FIZ1, FKRP, FLCN, FLRT2, FLT1, FMO5, FNBP1, FNIP1, FOSB, FOSL1, FOXD1, FOXK2, FOXN3, FOXO3B, FOXP2, FOXP4, FRAS1, FRMD4A, FRMD6, FRMPD1, FRMPD2, FRS3, FUBP3, FUT6, FYN, G3BP1, GAB1, GABBR1, GABRA2, GABRB2, GAK, GALNT11, GALNT2, GARIN4, GAS7, GASK1B, GBA2, GBE1, GCLM, GCN1, GCNT3, GDPD2, GDPGP1, GFI1B, GFOD2, GGA2, GGA3, GGTLC3, GJA10, GLI2, GLI3, GLIS3, GLP1R, GLYR1, GMCL1, GNAO1, GNB3, GNE, GNG11, GNPNAT1, GOLGA5, GOLGA6L7, GOLGA8M, GOLIM4, GOLM2, GP9, GPATCH3, GPBP1L1, GPHA2, GPHN, GPNMB, GPR137B, GPR137C, GPR146, GPR160, GPR161, GPR176, GPR61, GPRIN2, GRAMD1A, GRAMD4, GREB1L, GREM1, GRIK4, GRIN1, GRIN2C, GRIP1, GRK2, GRK5, GRK6, GRM8, GSK3B, GTF2H2, GTF2I, GTF2IRD2, GTF2IRD2B, GTF3C1, GTF3C2, GVQW3, GYPE, HAAO, HACL1, HAMP, HAP1, HAPLN2, HDAC9, HEATR3, HEATR9, HEBP1, HEG1, HEPACAM, HERC5, HEXIM1, HIC1, HIF1AN, HIGD1B, HIP1R, HIPK2, HIRA, HLF, HNF1A, HOMER1, HOOK1, HPCA, HPN, HPS5, HS3ST3A1, HS6ST2, HSDL1, HSFX2, HSPA1A, HSPA1B, HSPB2, HSPH1, HTRA3, HTT, HYAL1, HYLS1, HYPK, ICA1, ICA1L, ID1, IFI44L, IFNAR2, IFNAR2-IL10RB, IGF2R, IGFALS, IGHMBP2, IGSF22, IKBKG, IL17RD, IL23R, IL31RA, IL33R, INHBC, INHBE, INIP, INMT, INPP5A, INPP5B, INTS10, INTS14, INTS6, INTS9, IQANK1, IRAG1, IRF9, ISG20L2, ISLR2, ISM2, ITGA7, ITGB3, ITGB5, JADE3, JAG1, JAG2, JAK1, JAZF1, JMJD1C, JPH4, JRK, JRKL, KANK4, KANSL3, KASH5, KBTBD11, KBTBD3, KBTBD8, KCNA5, KCNAB1, KCNAB3, KCNC1, KCNH1, KCNK1, KCNK13, KCNK16, KCNK17, KCNMA1, KCNMB3, KDM3A, KDM3B, KDM4A, KDM8, KHSRP, KIAA0319L, KIAA2013, KIF13B, KIF6, KIR2DL3, KIR2DL4, KLC4, KLF5, KLF7, KLHL12, KLHL21, KLHL36, KLHL4, KLHL7, KLRD1, KMT2C, KMT2E, KRT17, KRTAP7-1, L1CAM, L2HGDH, LAMA2, LAMA5, LAMB2, LANCL2, LARP1, LARS2, LCA5L, LEKR1, LHFPL5, LHX8, LIG3, LIMCH1, LIMK2, LIMS4, LIN52, LIN54, LIPF, LMBR1, LMNA, LMOD1, LNPEP, LNX1, LOC102723475, LOC102724023, LOC102724159, LOC102724200, LOC102724652, LOC124903233, LPCAT1, LPL, LRIG1, LRP1B, LRP5, LRRC14, LRRC61, LRRC73, LTBR, LVRN, LYNX1-SLURP2, LYPLA2, LYRM9, LYSMD1, LYST, LZTS2, MACC1, MACIR, MADCAM1, MAEA, MAGEF1, MAJIN, MAN1C1, MAP3K21, MAPK10, MAPK15, MAPKAPK3, MAPKAPK5, MARCO, MARVELD3, MASP1, MASP2, MAU2, MBD1, MBD3, MBD4, MBTPS1, MCM3AP, MCOLN1, MDFI, MDGA2, MDM2, ME3, MED12, MED24, MEGF10, METTL21A, METTL2A, METTL2B, MFRP, MGAT2, MGAT4D, MICALL1, MIP, MKX, MLEC, MLLT1, MMP27, MOB3A, MOSMO, MOSPD2, MPP7, MPZL1, MRAP, MSL1, MSL3, MSMB, MSTO1, MTARC2, MTHFD1L, MTHFR, MTMR1, MTMR2, MTMR4, MUC4, MXD1, MXRA8, MYADM, MYCBPAP, MYH11, MYO15B, MYO18A, MYO1B, MYO1H, MYT1L, NAA60, NAALADL1, NAALADL2, NABP1, NADK, NAP1L4, NARF, NAT10, NBEA, NBN, NBPF15, NBPF9, NCBP2, NCBP2L, NCBP3, NCK2, NCOA5, NCR2, NDEL1, NDRG2, NDRG4, NDST2, NDUFAF6, NDUFAF8, NDUFB2, NECTIN3, NELL2, NETO1, NEU3, NFASC, NFATC2IP, NFIA, NFIL3, NFX1, NHEJ1, NHERF1, NHSL1, NIF3L1, NLK, NLRC3, NME6, NMT1, NOL6, NOM1, NOMO3, NOS1AP, NOTCH2, NOTCH4, NOXO1, NPB, NPC1, NPIPA1, NPIPA5, NPIPA8, NPR2, NPTN, NR1I2, NR1I3, NR3C2, NR4A1, NR5A2, NRDE2, NREP, NRG1, NRP1, NSD2, NSF, NSG2, NSRP1, NSUN3, NSUN6, NTM, NUDCD3, NUDT12, NUP133, NUP214, NUP98, ODAD2, OFD1, OLFM1, OPA3, OR14K1, OR2A5, OR2H2, OR2T33, OR4M2B, OR51B5, OR56B1, OR5B21, OR6F1, OSBPL2, OSBPL6, OSMR, OXSM, P2RY8, P3H1, P4HA2, PABIR3, PACRG, PAK3, PALLD, PALS1, PANK1, PAQR8, PATJ, PATZ1, PBRM1, PBX1, PCCB, PCDHA5, PCDHA7, PCDHA9, PCIF1, PCMTD2, PCNT, PCNX1, PCNX3, PCOLCE2, PCSK6, PCSK7, PCTP, PDE4DIP, PDE8A, PDE8B, PDF, PDIA5, PDK3, PDPK1, PELP1, PER1, PERP, PF4, PFN2, PGBD4, PGBD5, PGM5, PGR, PHACTR3, PHC1, PHKA1, PHKA2, PHLDB2, PHRF1, PI4KA, PIAS4, PIGF, PIGQ, PIGR, PIGV, PILRA, PIP4K2B, PIP4K2C, PIP5K1C, PIP5KL1, PKP1, PLA2G4C, PLCB1, PLCD3, PLCH1, PLCL1, PLEC, PLEKHA4, PLEKHA5, PLEKHA7, PLG, PLK3, PMFBP1, PMM2, PNKP, PNOC, PODNL1, POGK, POGLUT2, POLR1A, POLR3A, POLR3H, POU2AF1, POU2AF3, PPARGC1B, PPBP, PPFIBP2, PPIL1, PPIL2, PPM1H, PPME1, PPP1R16A, PPP2R2A, PPP2R5C, PPP4R3B, PRDM12, PRDM15, PRELID3A, PRKAR1A, PRKG2, PRL, PROC, PRODH2, PRR22, PRR3, PSIP1, PSKH1, PSMG4, PSORS1C1, PTBP1, PTEN, PTPN11, PTPN14, PTPN3, PTPN9, PTPRD, PTPRO, PUS1, PWWP3A, PXT1, PYCR1, QRICH1, QSOX2, RAB28, RAB35, RAB3D, RAB3GAP1, RAB3IP, RAB40C, RAB43, RAD54L2, RAD9A, RALBP1, RAP1GAP, RARG, RASA4, RASD1, RASGRF2, RASSF8, RAVER1, RBM6, RBPMS, RBSN, RCAN3, RCC1L, RCN1, RCSD1, RCVRN, RD3, REG4, RFFL, RGL1, RGL2, RGMA, RGN, RGP1, RGPD6, RGS12, RGS9, RHNO1, RHOU, RIC1, RICTOR, RIIAD1, RIN1, RIOX2, RIPOR1, RIPPLY1, RMDN2, RMND1, RMND5B, RNF150, RNF175, RNF185, RNF20, RNF207, RNF213, RNF214, RNF217, RNF34, RNF44, RNLS, RPAP1, RRBP1, RRP1B, RSPH14, RUBCN, SACK1D, SAFB2, SAMD14, SAP30L, SASH1, SAT1, SAXO2, SBNO2, SCAF1, SCAF11, SCAMP4, SCAP, SCP2, SCRIB, SDAD1, SDR42E2, SEC31A, SEH1L, SEMA3C, SEMA4D, SEMA6D, SEPTIN2, SERF1A, SERF1B, SERINC4, SESN1, SETD3, SETD7, SFI1, SFRP2, SFRP5, SFSWAP, SFT2D3, SGK1, SGSM3, SH2B1, SH2D6, SH3BGRL2, SH3RF2, SH3TC1, SH3TC2, SHBG, SHC2, SHC4, SHQ1, SHROOM1, SIAE, SIAH1, SIGLEC1, SIGLEC15, SIL1, SIRAL2, SIX5, SKP1, SLC12A5, SLC13A5, SLC16A6, SLC1A4, SLC20A2, SLC22A11, SLC22A15, SLC24A1, SLC25A13, SLC25A15, SLC25A41, SLC25A51, SLC26A9, SLC27A6, SLC2A14, SLC2A9, SLC30A10, SLC30A2, SLC35B4, SLC35H1, SLC38A8, SLC39A10, SLC39A13, SLC39A14, SLC39A3, SLC39A4, SLC44A4, SLC46A2, SLC48A1, SLC7A8, SLC8B1, SLC9A1, SLC9A3, SLURP2, SMAD3, SMARCA2, SMARCAL1, SMARCD1, SMCO4, SMG6, SMIM10L3, SMIM14, SMIM24, SMIM38, SMIM45, SMLR1, SNCAIP, SNRNP200, SNTB2, SNX30, SNX32, SOCS1, SORBS3, SOSTDC1, SOWAHC, SOX9, SP7, SPAG8, SPATA17, SPATA45, SPIN3, SPIRE1, SPIRE2, SPPL3, SPRYD7, SPSB1, SREBF2, SRGAP2C, SRPK1, SRPK2, SRRD, SRSF2, SSC5D, SSUH2, ST3GAL6, ST6GALNAC2, ST6GALNAC6, ST7L, STARD5, STAT1, STIM2, STK24, STK36, STK39, STKLD1, STRIP1, STS, STX18, SUDS3, SUGCT, SUPT16H, SUPT7L, SURF6, SUSD4, SV2B, SYN3, SYNGR3, SYNPO2, SYNRG, SYP, SYPL2, SYT11, SYT15B, TADA2B, TAF15, TAF4, TAF5L, TAF6L, TAFA2, TANC1, TATDN2, TBC1D14, TBC1D17, TBC1D20, TBC1D2B, TBC1D3, TBC1D3D, TCEA2, TCHP, TCP11X1, TCP11X2, TCTN2, TDO2, TDRD10, TEF, TET3, TEX14, TEX46, TFAP4, TG, TGFBR3, TGM7, THUMPD1, TIGIT, TIMP2, TLN2, TLR2, TM9SF1, TMC4, TMC6, TMC8, TMEM117, TMEM121, TMEM129, TMEM18, TMEM185A, TMEM191C, TMEM201, TMEM216, TMEM229B, TMEM233, TMEM248, TMEM25, TMEM250, TMEM253, TMEM265, TMEM266, TMEM275, TMEM45B, TMEM89, TMPRSS11F, TMPRSS2, TNFRSF8, TNNI3K, TNPO2, TNPO3, TNRC6C, TNS1, TNS2, TOMT, TOP3A, TOP3B, TP53INP1, TPCN2, TPD52L1, TPO, TPPP2, TRAM2, TRAPPC3L, TRAPPC8, TREX2, TRIB3, TRIM31, TRIM50, TRIM65, TRIM75, TRIM9, TRIO, TRMT10A, TRMT44, TRMT61A, TRMU, TRRAP, TSBP1, TSC22D3, TSPAN1, TSPAN11, TTC17, TTC21A, TTC23, TTC28, TTLL5, TTYH2, TTYH3, TUBB4A, TUSC1, TVP23A, TWNK, TXLNA, TXNDC5, UBAP2, UBE2H, UBE2J2, UBE2Z, UBE3C, UBIAD1, UBP1, UBTD2, UBTF, UCK1, UCP3, UGDH, ULK1, UNC119B, UNC93B1, UNK, UPK3A, USP1, USP11, USP15, UVSSA, VARS2, VASH1, VASH2, VEPH1, VHL, VIL1, VIPR1, VKORC1L1, VPS11, VPS29, VPS33A, VPS37C, VPS39, VTI1B, VWA3A, VWA5A, VWA5B2, WBP1L, WDR12, WDR33, WDR53, WDR6, WDR7, WIPF2, WLS, WNK3, WNT10B, WRAP73, WSB1, WSCD1, XIAP, XKR5, XKR8, XKR9, XPNPEP2, XPO5, XPO6, XYLT2, YEATS2, ZBED1, ZBED4, ZBTB1, ZBTB2, ZBTB21, ZBTB25, ZBTB35, ZBTB9, ZC2HC1B, ZC3H4, ZFAT, ZFHX3, ZFP64, ZFP82, ZFPM1, ZFYVE26, ZFYVE9, ZHX3, ZMYM6, ZMYND19, ZNF141, ZNF16, ZNF230, ZNF263, ZNF264, ZNF282, ZNF286A, ZNF3, ZNF384, ZNF439, ZNF45, ZNF475, ZNF491, ZNF502, ZNF512B, ZNF517, ZNF525, ZNF530, ZNF540, ZNF546, ZNF549, ZNF551, ZNF570, ZNF573, ZNF575, ZNF584, ZNF598, ZNF664, ZNF705A, ZNF709, ZNF71, ZNF714, ZNF740, ZNF77, ZNF772, ZNF778, ZNF787, ZNF799, ZNF813, ZNF835, ZNF853, ZNG1E, ZSCAN2, ZSCAN30, ZSCAN31, ZSWIM8, ZSWIM9, ZYG11B, ZZEF1
